Paper: PMC8294564 (part 2 of 2)
Gene lists read by software from the paper's tables and supplementary files (Rummagene). Names were converted to human gene symbols, whatever the organism studied; row order is not kept.

Column: supplementary_table_1_bbaa349.xlsx-TGCT-Gene
Caption: growth-signal receptor genes are upregulated in TNBC samples versus controls (see METHODS), detailed in **Supplementary Table S1**  Click here for additional data file
Genes (143): ACVR1 ACVR1B ACVR2B ACVRL1 ADGRA2 ADGRE2 ADGRE3 ADORA2A ADORA2B AGTR2 AHR C3AR1 CCR2 CCR3 CCR6 CELSR1 CHRNA1 CHRNA3 CHRNA5 CHRNA9 CHRNG CNR2 CSF1R CSF3R CX3CR1 CXCR4 DDR1 EPHA1 EPHA2 EPHA3 EPHA7 EPHB2 EPHB3 EPHB4 EPS8L1 ERBB2 ERBB3 F11R F2R F2RL1 FGFR1 FGFR2 FGFR3 FGFR4 FGFRL1 FLT3LG FOLR1 FZD1 FZD10 FZD2 FZD5 FZD7 GABRG2 GAPT GFRA1 GPR39 GPRC5A GRB2 GRB7 GRK5 GRPR HAVCR2 HRH1 IFNAR2 IGFLR1 IL10RB IL1B IL1R2 IL22RA1 IL2RA IL6R IRS1 IRS4 KDR KISS1R KIT KLRK1 LILRB1 LPAR4 LPAR5 LRP1 LRP2 LRP4 LRP5 LRP6 MET MSR1 NOTCH1 NOTCH3 OXTR P2RX5 P2RY10 P2RY12 P2RY13 P2RY14 P2RY6 P2RY8 PDGFRL PIGR PLAUR PTAFR PTGER4 PTGIR PTK7 PTPRJ PTPRK PTPRZ1 RACK1 RAMP2 RARB RARG RIPK4 ROR1 ROR2 S1PR3 SCARA3 SMO STRAP SUCNR1 TEK TGFBR1 TGFBR2 TLR2 TLR4 TLR8 TNFRSF10A TNFRSF11B TNFRSF12A TNFRSF13B TNFRSF13C TNFRSF17 TNFRSF18 TNFRSF19 TNFRSF1A TNFRSF1B TNFRSF21 TNFRSF4 TNFRSF9 TRAF4 TREM2 TRPC4 TRPV2 VDR

Column: supplementary_table_6_bbaa349.xlsx-Sheet1-Gene
Caption: 387 receptors for growth-related factors are considered based on our literature review, listed in **Supplementary Table S6**  Click here for additional data file
Genes (386): ACKR3 ACVR1 ACVR1B ACVR1C ACVR2A ACVR2B ACVRL1 ADCYAP1R1 ADGRA2 ADGRE2 ADGRE3 ADGRG1 ADIPOR1 ADORA1 ADORA2A ADORA2B ADRA1A ADRA2A ADRA2C ADRB2 AGTR1 AGTR2 AHR ALK AMHR2 AR ARNT AXL BDKRB1 BEX4 BEX5 BMPR1A BMPR1B BMPR2 C3AR1 C5AR1 CASR CCR2 CCR3 CCR6 CELSR1 CELSR2 CELSR3 CHRM1 CHRM2 CHRM3 CHRM4 CHRM5 CHRNA1 CHRNA10 CHRNA2 CHRNA3 CHRNA4 CHRNA5 CHRNA6 CHRNA7 CHRNA9 CHRNB1 CHRNB2 CHRNB3 CHRNB4 CHRND CHRNE CHRNG CLEC14A CNR2 CRHR1 CRHR2 CSF1R CSF3R CX3CR1 CXCR4 DDR1 DDR2 DRD2 DRD4 EDNRA EDNRB EGFR EPHA1 EPHA2 EPHA3 EPHA4 EPHA5 EPHA6 EPHA7 EPHA8 EPHB1 EPHB2 EPHB3 EPHB4 EPHB6 EPOR EPS15 EPS15L1 EPS8 EPS8L1 EPS8L2 EPS8L3 ERBB2 ERBB3 ERBB4 ERRFI1 ESR1 ESR2 ESRRA F11R F2R F2RL1 FAS FGFR1 FGFR1OP2 FGFR2 FGFR3 FGFR4 FGFRL1 FLT1 FLT3 FLT3LG FLT4 FOLR1 FRS2 FRS3 FSHR FZD1 FZD10 FZD2 FZD3 FZD4 FZD5 FZD6 FZD7 FZD9 GAB1 GAB2 GAB3 GAB4 GABRB2 GABRG2 GAPT GFRA1 GFRA2 GFRA3 GFRA4 GHR GHRHR GHSR GLP1R GLRA1 GNRHR GOSR1 GPBAR1 GPER1 GPR32 GPR39 GPRC5A GRAP GRAP2 GRB10 GRB14 GRB2 GRB7 GREB1 GRIA2 GRIN1 GRK2 GRK5 GRPR HAVCR2 HRH1 HRH2 HRH3 HRH4 HTR1A HTR1B HTR3A IFNAR1 IFNAR2 IFNGR1 IFNGR2 IGF1R IGF2R IGFLR1 IL10RB IL12RB2 IL17RB IL17RD IL1B IL1R1 IL1R2 IL1RN IL22RA1 IL23R IL2RA IL33R IL4R IL6R INSR INSRR IRS1 IRS2 IRS4 ITPR1 KDR KISS1R KIT KLRF1 KLRK1 LDLR LDLRAD4 LEPR LIFR LILRB1 LPAR1 LPAR4 LPAR5 LPAR6 LRP1 LRP12 LRP2 LRP4 LRP5 LRP6 LRP8 LTB4R LTK LYVE1 MALRD1 MET MSR1 MST1R MUSK NCOA3 NGFR NMBR NOTCH1 NOTCH2 NOTCH3 NOTCH4 NRG1 NSMF NTRK1 NTRK2 NTRK3 OGFR OGFRL1 OPRD1 OPRM1 OSMR OXTR P2RX1 P2RX2 P2RX3 P2RX4 P2RX5 P2RX6 P2RX7 P2RY1 P2RY10 P2RY11 P2RY12 P2RY13 P2RY14 P2RY2 P2RY4 P2RY6 P2RY8 PDGFRA PDGFRB PDGFRL PEAR1 PGR PGRMC1 PIGR PKD1 PLAUR PNRC1 PPARA PPARD PPARG PRLR PTAFR PTGER2 PTGER4 PTGIR PTH1R PTK7 PTPRA PTPRB PTPRE PTPRJ PTPRK PTPRZ1 RACK1 RAMP2 RARA RARB RARG RARRES2 RB1 RELT RET RGMB RIC3 RIPK1 RIPK4 ROBO1 ROR1 ROR2 RORA ROS1 RYK S1PR1 S1PR2 S1PR3 SCARA3 SCARB1 SCARB2 SMO SORL1 STRAP SUCNR1 TACR2 TBL1XR1 TEK TFRC TGFBR1 TGFBR2 TGFBR3 TGFBR3L TGFBRAP1 TIE1 TLR2 TLR3 TLR4 TLR5 TLR8 TLR9 TMEM219 TNFRSF10A TNFRSF10B TNFRSF10C TNFRSF10D TNFRSF11A TNFRSF11B TNFRSF12A TNFRSF13B TNFRSF13C TNFRSF14 TNFRSF17 TNFRSF18 TNFRSF19 TNFRSF1A TNFRSF1B TNFRSF21 TNFRSF25 TNFRSF4 TNFRSF6B TNFRSF8 TNFRSF9 TRAF1 TRAF2 TRAF3 TRAF4 TRAF5 TRAF6 TRAF7 TRAP1 TREM2 TRIP10 TRIP11 TRIP12 TRIP13 TRIP4 TRIP6 TRPC1 TRPC3 TRPC4 TRPV1 TRPV2 TRPV3 TRPV6 TYRO3 VDR VIPR1 VLDLR

Column: supplementary_table_3_bbaa349.xlsx-cell_cycle_gene_final-symbols
Caption: cycle is collected from a published study [43] with the gene names given in **Supplementary Table S3**  Click here for additional data file
Genes (1595): AADAC ABCB1 ABCG4 ABHD4 ABTB1 ACACA ACOT13 ACSL3 ACSL4 ACVR1 ACVR1B ACYP1 ADAM17 ADAMTS1 ADAMTS3 ADAMTSL3 ADAT1 ADCK2 ADCY1 ADCY6 ADGRB1 ADGRB3 ADGRE5 ADGRG6 ADIRF ADORA2B ADRB2 AFF1 AFG2B AGFG1 AGGF1 AHI1 AHNAK AIFM2 AIMP1 AKAP5 AKAP9 AKIRIN2 ALG10 ALPK1 AMD1 AMDHD2 AMIGO2 AMOTL1 AMPH AMY2B ANGPT2 ANK3 ANKEF1 ANKRA2 ANKRD26 ANKRD28 ANKRD49 ANKRD9 ANLN ANO8 ANP32E ANTXR2 ANXA1 ANXA3 AP1G1 AP1S1 AP1S2 AP2A2 AP2B1 AP3M2 APBB3 APC2 APEX1 APOBEC3C APOBEC3F APOL6 APP APPBP2 AREG ARHGAP11A ARHGAP19 ARHGAP20 ARHGAP25 ARHGEF10 ARHGEF19 ARHGEF39 ARID3B ARIH2 ARL5B ARL6IP1 ARL6IP6 ARL8B ARMC7 ARMC8 ARPC5L ARPP19 ARRDC3 ASB13 ASB14 ASB7 ASCC3 ASH1L ASIC1 ASPH ASPM ASTE1 ATAD2 ATAT1 ATF3 ATF5 ATF7IP2 ATG2B ATG3 ATG7 ATL2 ATM ATP1B1 ATP2A2 ATP6V0E2 AURKA AURKB AURKC AVIL AZI2 AZIN2 B2M B3GALT6 BAALC BAG3 BAIAP2 BAMBI BANP BARD1 BBC3 BBS4 BBX BCAR3 BCAT1 BCL11A BCL11B BCL2 BCL2L11 BCL6 BCL7A BCORL1 BDKRB1 BEX4 BFAR BHLHE41 BIN1 BIRC3 BIRC5 BLM BMF BMP7 BOD1L1 BPGM BRCA1 BRCA2 BRD2 BRD3 BRD4 BRD8 BRI3BP BRIP1 BRSK1 BRSK2 BTBD10 BTBD3 BTBD7 BTG3 BTN2A1 BTN2A2 BTN3A3 BTRC BUB1 BUB1B BUB3 C19orf25 C1GALT1 C1QTNF2 C2CD4C C6orf62 CA2 CABYR CACNA1C CALD1 CALM2 CALU CAMK2A CAMK4 CAPN1 CAPN14 CAPS2 CARD14 CARD9 CASP2 CASP6 CASP8AP2 CBFB CBLB CCAR2 CCIN CCNA2 CCNB1 CCNB2 CCND3 CCNE1 CCNE2 CCNF CCNK CCR7 CCT4 CD200 CD247 CDC20 CDC25A CDC25B CDC25C CDC27 CDC34 CDC40 CDC42EP2 CDC45 CDC6 CDC7 CDCA2 CDCA3 CDCA7L CDCA8 CDH10 CDH18 CDH24 CDK1 CDK14 CDK2 CDK3 CDK4 CDK6 CDK7 CDKL2 CDKN1A CDKN1C CDKN2C CDKN2D CDKN3 CDO1 CDR2 CDT1 CDV3 CDYL CEACAM1 CEBPA CELSR1 CENPA CENPE CENPF CENPI CENPQ CENPU CEP164 CEP250 CEP290 CEP295 CEP55 CEP68 CEP70 CFAP45 CFLAR CHAF1A CHAF1B CHD7 CHD9 CHDH CHEK1 CHEK2 CHIC2 CHKA CHMP1B CHMP7 CHRNA10 CHST6 CHST7 CISH CIT CKAP2 CKS1B CKS2 CLCN2 CLDN12 CLDN9 CLEC2B CLEC4A CLEC4D CLK1 CLK4 CLMP CLN8 CLPX CLSPN CLTC CMTM3 CNBP CNNM3 CNOT4 CNTRL CNTROB COA6 COG5 COL27A1 COL4A1 COL4A4 COQ7 COX7B CPA3 CPM CPNE8 CRACD CREB5 CREBL2 CRIP2 CRLF3 CROT CSAD CSNK1D CSNK1E CSPG4 CSRNP2 CSTF1 CSTF2T CTDNEP1 CTDSP1 CTDSP2 CTDSPL CTNNA1 CTNNB1 CTNNBIP1 CTNND1 CTRL CTSK CTSZ CTTNBP2 CUL5 CXADR CXCL8 CXXC4 CYP1A1 CYP26B1 CYP2R1 CYP2U1 CYTH2 DAAM1 DAPK3 DBF4 DBF4B DCBLD2 DCLRE1B DCLRE1C DCP2 DDAH1 DDHD1 DDIT3 DDX10 DDX11 DDX17 DDX39B DDX3X DDX52 DEFB103A DEPDC1 DEPDC1B DGAT2 DGCR8 DHFR DHX32 DIDO1 DIS3L2 DISC1 DLG1 DLGAP1 DLGAP4 DLGAP5 DLX4 DMRTA1 DNAJA1 DNAJA4 DNAJB1 DNAJB4 DNAJB6 DNAJC3 DNM2 DNM3 DOCK11 DOCK7 DOK6 DONSON DPF3 DRAP1 DRD2 DSCC1 DSN1 DSP DTNA DTX3L DUSP1 DUSP10 DUSP6 DUT DYNLL1 DYRK2 DZIP3 E2F1 E2F2 E2F5 E2F7 EAF2 ECT2 EDA EFCAB14 EFNA1 EFNA3 EGFR EHD1 EHMT2 EIF3F EIF3J EIF3L EIF4E EIF5 ELAVL2 EMILIN2 ENC1 ENPP4 ENPP5 ENSA EPB41L4B EPB41L5 EPC1 EPHB3 ERC1 ERCC6L2 ERLIN2 ERN1 ERRFI1 ESPL1 ETS2 EVI2A EVI5 EXO1 EXOC8 EXPH5 EYA3 EZH2 EZR F11R F2RL2 FAIM2 FAM110A FAM117B FAM120C FAM171B FAM20C FAM3C FAM89B FAM8A1 FANCE FANCL FANK1 FAR1 FAXC FBXO22 FBXO32 FBXO4 FBXO5 FCN1 FDFT1 FGF12 FGF13 FGF20 FGF21 FGF5 FGF9 FGFBP3 FGFR2 FGFRL1 FH FHL1 FIGNL1 FIP1L1 FN3KRP FNBP4 FNDC5 FOSL2 FOXD4 FRAT2 FST FTCD FZD1 FZD7 FZD8 FZR1 G2E3 GAB1 GABPB2 GABRQ GADD45A GALM GALNT10 GALNT13 GAMT GAS2L3 GATA4 GCLC GDAP1 GEM GEN1 GFOD1 GGA1 GHR GIGYF1 GIT2 GJC2 GK GLCCI1 GLDN GLI3 GLIPR2 GLRB GLS GMIP GNAI1 GNE GNPNAT1 GOLGA4 GOLPH3 GOLPH3L GOT1 GPAM GPANK1 GPD2 GPR155 GPRASP2 GPRC5A GPRC5C GPSM2 GREB1 GRIA1 GRM8 GRPEL2 GSC GSE1 GSTT2 GTF2E1 GTF2E2 GTPBP2 GTSE1 GUCA1B GUCY1A2 H1-1 H1-4 H2AC12 H2AC14 H2AC17 H2AC20 H2AC21 H2AC25 H2AC7 H2AX H2BC21 H2BC5 H3C2 H4C13 H4C2 H4C3 H4C4 H4C5 HAPSTR1 HAUS6 HBEGF HCN3 HDAC8 HECA HECTD1 HECW2 HEG1 HELLS HEMK1 HEY1 HHAT HIPK3 HLA-DQB2 HLCS HMGA2 HMGB2 HMGB3 HMGCR HMMR HNRNPA0 HNRNPDL HNRNPF HNRNPH3 HOXA10 HOXA3 HOXA4 HOXA5 HOXA7 HOXB13 HOXB8 HOXB9 HOXC13 HOXD8 HOXD9 HP1BP3 HPS4 HSF2 HSPA1A HSPA1L HSPA2 HSPA4 HSPA5 HSPA6 HSPA8 HSPB8 HSPD1 HSPH1 HTN1 HTT HUS1B HYAL1 ICA1 ICMT ID2 ID4 IDH1 IER5 IFITM1 IGF1R IGF2BP2 IGF2R IGSF3 IGSF9 IKZF2 IL10 IL15 IL17D IL23A IL24 IL4 IL7 INCENP ING5 INO80 INS INSR IP6K2 IRF1 IRF2BP2 IRX3 IRX4 IRX5 ITGAX ITGB8 ITK IVNS1ABP JAK1 JMJD6 JMY JPH3 JUNB JUND KANK2 KAT2B KAT6B KATNA1 KCNA1 KCNA5 KCNA6 KCNC1 KCNC3 KCNE5 KCNG3 KCNH5 KCNJ14 KCNJ2 KCTD8 KCTD9 KDM5B KDM8 KHDRBS1 KIAA0408 KIAA0586 KIF11 KIF13B KIF16B KIF18A KIF20A KIF20B KIF21A KIF22 KIF23 KIF26A KIF2C KIF3C KIF4A KIF5B KIFAP3 KIN KIRREL2 KLF11 KLF13 KLF2 KLF5 KLF6 KLF7 KLF9 KLHL18 KLHL22 KLHL24 KLHL7 KLKB1 KMT2D KNSTRN KNTC1 KPNA2 KPNA4 KPNB1 KRTAP19-1 KRTAP4-7 L3MBTL1 LACTB2 LAG3 LAMA5 LAMC1 LARP7 LATS1 LATS2 LBR LCA5 LCMT1 LCMT2 LCN1 LDLR LGALS8 LHX6 LIFR LIMK2 LIN9 LINGO1 LIPE LIPH LMO2 LMO4 LMO7 LNX1 LRIG3 LRP10 LRRC20 LRRFIP1 LSM14A LTV1 LUC7L3 LYN LYPD2 LZTS1 LZTS3 MAF MAFG MAFK MAGED2 MAGEE1 MAGEH1 MAGEL2 MAML1 MAMLD1 MAN1A1 MAN1A2 MAN2C1 MANEA MANF MAP1B MAP3K5 MAPK11 MAPKBP1 MAPRE2 MARK1 MASTL MAT2A MATN1 MBNL2 MBOAT1 MCM10 MCM2 MCM3 MCM4 MCM5 MCM6 MCM7 MCM8 MCM9 MECOM MECP2 MED12L MEF2C MEIS1 MEIS2 MELK MEPCE MERTK MESP1 METTL4 MEX3B MEX3D MFAP3 MGAT5 MIB1 MICU3 MIEF2 MIS18BP1 MKI67 MKNK2 MLLT10 MLYCD MMS22L MNDA MNS1 MNT MOAP1 MOB1B MOSPD2 MPP1 MPV17 MRAS MRC2 MRPS23 MSH2 MSH6 MSMO1 MSX1 MTCL2 MTCP1 MTFR2 MTHFD2 MTM1 MTMR4 MTMR6 MTR MTRF1L MXD4 MYB MYH11 MYH3 MYLK2 MYO10 MYO19 MYO1E MYO6 NAA10 NAA15 NAA50 NABP2 NACC2 NANOG NAP1L5 NAPEPLD NAPG NAV1 NAV2 NAV3 NCOA2 NCOA3 NCOA7 NDC80 NDE1 NDRG4 NDUFA10 NDUFC2 NECAB3 NEDD4L NEIL2 NEK2 NEK3 NEK4 NET1 NETO1 NFIA NFIB NFKB1 NFYB NHERF1 NIF3L1 NINJ1 NKX2-1 NKX2-2 NLGN4X NLRX1 NME6 NMRK1 NOP16 NOTCH2 NOTCH4 NOX5 NOXA1 NPAT NPFF NPM1 NR0B1 NR1D2 NR3C2 NR4A2 NRF1 NRGN NRN1 NRTN NSFL1C NSMCE2 NUDT4 NUF2 NUFIP2 NUMB NUP35 NUP37 NUP50 NUP98 NUS1 NUSAP1 OAZ3 OCA2 ODAD2 OGT OIP5 OLIG1 OPA1 OR4N4 ORC1 ORM2 OSBPL10 OSBPL6 OTUD1 OTUD6B OTX1 OVOL2 OXGR1 OXR1 P2RY2 P4HA2 PADI1 PAEP PAFAH1B1 PAGE4 PAIP1 PALMD PANK2 PAQR4 PAQR8 PARD6G PARP14 PARP8 PARP9 PASK PBX1 PBXIP1 PCBP2 PCDH8 PCDH9 PCDHB12 PCNA PCSK4 PDE5A PDGFA PDGFRA PEG3 PELI2 PER1 PEX13 PEX6 PGBD5 PGM3 PGPEP1 PHACTR3 PHF2 PHF21A PHF6 PHF8 PHKA1 PHKG1 PHLDA1 PHLDB2 PIAS1 PIERCE1 PIF1 PIK3C2B PIM2 PIM3 PITPNB PITPNC1 PKD1 PKD2 PKIA PKMYT1 PKNOX1 PLA1A PLA2G12A PLAG1 PLAGL1 PLAU PLCB1 PLCL2 PLCXD1 PLD1 PLEKHA1 PLEKHA5 PLEKHF1 PLEKHG3 PLK1 PLK2 PLK3 PLK4 PLSCR4 PMAIP1 PML PNKD PNMA3 PNPLA8 PNPT1 PNRC2 POLA1 POLD3 POLE POLE2 POLE3 POLE4 POLG2 POLR1F POTED POTEG PPARGC1B PPAT PPFIA4 PPIE PPM1D PPM1F PPME1 PPP1CB PPP1CC PPP1R16B PPP1R3E PPP1R9B PPP2R2A PPP2R5C PPP2R5D PPP2R5E PPP3CA PPP3CB PPP3CC PPP4R4 PPP6C PPP6R3 PRADC1 PRAF2 PRC1 PRDM10 PREX1 PRICKLE2 PRIM1 PRIM2 PRKAA1 PRKAA2 PRKACA PRKCB PRKCE PRKD1 PRKDC PRMT2 PROCA1 PROX1 PRPF18 PRPS2 PRRX2 PRSS16 PRSS35 PSAP PSCA PSD3 PSG2 PSIP1 PSMA1 PSMA2 PSMA3 PSMA4 PSMA5 PSMA6 PSMA7 PSMA8 PSMB1 PSMB10 PSMB11 PSMB2 PSMB3 PSMB4 PSMB5 PSMB6 PSMB7 PSMB8 PSMB9 PSMC3IP PSMD11 PSMD14 PSMD7 PTEN PTGR3 PTGS2 PTHLH PTK2 PTP4A1 PTPN12 PTPN13 PTPN18 PTPN2 PTPN6 PTPRE PTPRR PTTG1 PTTG1IP PTTG2 PURA PVALB PXK PYGO1 RAB11FIP1 RAB1A RAB26 RAB27A RAB31 RAB35 RAB39B RAB3IL1 RAB4B RAB8B RAB9B RABGEF1 RABIF RABL3 RAC2 RACGAP1 RAD1 RAD21 RAD23B RAD51 RAD54L RALBP1 RAP2C RAPGEF6 RASEF RASSF1 RBBP8 RBM12 RBM14 RBM15 RBM17 RBM6 RBMS3 RBX1 RCBTB1 RCBTB2 RCOR1 REC8 REEP4 REEP5 REL RERG RFC1 RFC2 RFC4 RFWD3 RFX3 RFXAP RGS12 RGS16 RGS17 RGS3 RHEB RHOB RHOBTB1 RIMS4 RIN2 RIPK1 RMI1 RND2 RNF103 RNF114 RNF144A RNF144B RNF152 RNF26 RNF4 RNF41 RNF8 RNPS1 ROR2 RORA RORC RPA3 RPIA RPL28 RPS6KA5 RPS6KB1 RRAD RRM2 RRS1 RSBN1 RSPH3 RSRP1 RTKN2 RTN4R RTP4 RUNX1 RUVBL1 RWDD2A SAC3D1 SACK1C SACK1D SACS SAMD9 SAMD9L SAP30BP SAPCD2 SATB1 SAXO6 SCN5A SDC1 SDCBP SDHAF3 SEC14L1 SEC22A SEC62 SEL1L SENP2 SENP6 SERBP1 SERP1 SERPINH1 SERTAD3 SESN2 SESN3 SESTD1 SF1 SF3B1 SFPQ SFRP4 SH3BP2 SHCBP1 SHMT1 SHOX2 SIGLEC6 SIX4 SKA2 SKA3 SLBP SLC16A7 SLC1A1 SLC1A3 SLC1A5 SLC22A23 SLC25A16 SLC25A21 SLC25A24 SLC25A27 SLC25A29 SLC25A40 SLC25A5 SLC2A12 SLC2A4 SLC2A4RG SLC35E3 SLC38A2 SLC39A8 SLC45A3 SLC4A11 SLC4A4 SLC4A7 SLC7A2 SLCO1B3 SLCO2A1 SLCO4A1 SMAD6 SMARCA2 SMARCB1 SMARCC2 SMC4 SMCO4 SMPD1 SMPD3 SMPDL3A SMTN SNAP23 SNAP29 SNAPC1 SNCG SNRPN SNX10 SNX21 SNX22 SOAT2 SON SOX2 SP1 SP3 SP8 SPAG1 SPAG16 SPAG5 SPAG9 SPAST SPATA19 SPATA9 SPC25 SPIN3 SPIRE2 SPON2 SPP2 SQLE SRCAP SRD5A2 SRPK3 SRRM2 SRSF1 SRSF2 SRSF5 SSBP2 ST6GAL1 ST6GALNAC2 STAM2 STAR STARD8 STK17B STK38L STON1 STX6 STXBP2 SUDS3 SUN2 SUPT7L SURF6 SUSD6 SYNCRIP SYNE1 SYNE2 SYNJ2 SYT15 SYT9 SYTL4 TACC1 TACC3 TAF15 TAF1A TAF1B TAF4 TAF7 TAF8 TAMALIN TAOK1 TAOK2 TAOK3 TBC1D22A TBC1D5 TBC1D8 TBL1Y TBL2 TCEAL7 TCF19 TCF3 TCFL5 TCIRG1 TDP1 TECPR2 TERT TES TGFA TGFB3 THAP7 THAP8 THBS2 THOC2 THOC5 THUMPD2 TIFA TIGD5 TIMM17B TIMM23 TJP1 TLK2 TLR3 TLR6 TM4SF1 TMC8 TMEM138 TMEM167B TMEM217 TMEM243 TMEM254 TMPO TMTC1 TNFAIP1 TNFAIP2 TNFAIP8 TNFRSF25 TNKS TNS2 TOB2 TOMM20 TONSL TOP1 TOP2A TOP3A TOR3A TP53INP1 TP53RK TP53TG3 TP73 TPBG TPPP TPX2 TRABD TRAF1 TRAF3 TRAF6 TRAK2 TREX1 TRIB1 TRIM2 TRIM36 TRIM40 TRIM43 TRIM45 TRIM52 TRIM56 TRIM59 TRIM68 TRIM71 TRMT10A TROAP TSC1 TSC22D3 TSEN54 TSLP TSPAN5 TSPYL4 TTC16 TTC39B TTK TTN TTPA TTYH2 TUBA1B TUBA1C TUBB2B TUBD1 TULP3 TULP4 TUT1 TXNRD1 TYMS TYW1 U2AF2 U2SURP UAP1 UBAP2L UBE2C UBE2D1 UBE2D3 UBE2G1 UBE2N UBE2S UBE3A UBOX5 UBQLN1 UBQLN2 UBR5 UBR7 UBTF UBXN8 UGT8 UHRF1 ULK1 UNC119 UNG USP16 USP18 USP37 USP43 USP44 USP45 USP47 USP51 USP53 USPL1 UST UTP3 VANGL1 VIPR1 VMP1 VPS29 VPS37D VPS4A VPS4B VRK1 VSTM4 WASL WDHD1 WDR1 WDR26 WDR3 WDR36 WDR45 WDR77 WEE1 WFDC12 WFS1 WIPF1 WSB1 WTAP WWOX WWTR1 XCL2 YEATS4 YIPF5 YPEL2 YPEL4 YTHDF2 YWHAE YWHAZ ZBED3 ZBTB11 ZBTB14 ZBTB21 ZBTB25 ZBTB7A ZC2HC1A ZC3HAV1 ZC4H2 ZDHHC14 ZDHHC23 ZFAT ZFPM2 ZFTRAF1 ZFYVE1 ZHX2 ZHX3 ZIC3 ZMAT3 ZMYM1 ZMYM2 ZMYND19 ZNF106 ZNF107 ZNF134 ZNF135 ZNF165 ZNF182 ZNF202 ZNF207 ZNF214 ZNF22 ZNF226 ZNF24 ZNF26 ZNF264 ZNF267 ZNF324 ZNF33A ZNF395 ZNF429 ZNF467 ZNF480 ZNF484 ZNF514 ZNF519 ZNF548 ZNF561 ZNF572 ZNF580 ZNF587 ZNF589 ZNF610 ZNF614 ZNF620 ZNF621 ZNF644 ZNF71 ZNF711 ZNF75D ZNF8 ZNRF2 ZRANB2 ZRANB3 ZRSR2 ZSCAN16 ZSCAN32 ZSCAN5A

Column: supplementary_table_7_bbaa349.xlsx-CESC-receptor; supplementary_table_7_bbaa349.xlsx-CESC_receptor-receptor
Caption: cycle representatives in TGCT, TNBC and CESC, respectively, with the gene names given in **Supplementary Table S7**  Click here for additional data file
Genes (12): ADGRG1 CELSR2 DDR1 EPHA2 ERBB3 F11R FZD6 GPRC5A GRB7 IL10RB MST1R TRAF4

Column: supplementary_table_7_bbaa349.xlsx-CESC-cellcyc_genes
Caption: cycle representatives in TGCT, TNBC and CESC, respectively, with the gene names given in **Supplementary Table S7**  Click here for additional data file
Genes (25): AHI1 AMY2B AZI2 BBS4 BOD1L1 BRD8 CCNE2 CCNK COG5 FAIM2 FANCE FOSL2 GAS2L3 RAPGEF6 RMI1 SON SRCAP SRSF5 TACC1 TDP1 TP73 TRIM68 TUBA1B USP16 YPEL2

Column: supplementary_table_7_bbaa349.xlsx-TNBC-receptor; supplementary_table_7_bbaa349.xlsx-TNBC_receptor-receptor
Caption: cycle representatives in TGCT, TNBC and CESC, respectively, with the gene names given in **Supplementary Table S7**  Click here for additional data file
Genes (9): ADIPOR1 EPHB3 F11R FZD6 GPRC5A PLAUR PTPRK TFRC TRAF4

Column: supplementary_table_7_bbaa349.xlsx-TNBC-cellcyc_genes
Caption: cycle representatives in TGCT, TNBC and CESC, respectively, with the gene names given in **Supplementary Table S7**  Click here for additional data file
Genes (41): AIMP1 ANP32E ATG2B BCL6 BIRC5 BRD8 BRIP1 BTG3 BUB1 BUB1B CCNF CDC45 CENPI CHAF1B CLSPN CTDSP2 DCLRE1B DEPDC1 DEPDC1B EFCAB14 FAM117B PRC1 PRKDC PSMD14 RABIF RACGAP1 RAD21 RAD51 RFWD3 SEC22A SHCBP1 SKA3 SPAG5 SPC25 TJP1 TPX2 TTK UBAP2L WWTR1 ZNF620 ZRANB2

Column: supplementary_table_7_bbaa349.xlsx-TGCT-receptor; supplementary_table_7_bbaa349.xlsx-TGCT_receptor-receptor
Caption: cycle representatives in TGCT, TNBC and CESC, respectively, with the gene names given in **Supplementary Table S7**  Click here for additional data file
Genes (20): ACVR1B CXCR4 DDR1 EPHB4 ERBB2 ERBB3 F11R F2RL1 FGFR1 FGFR3 FZD5 GRB2 LRP1 LRP4 PTK7 RAMP2 SMO TNFRSF12A TNFRSF1A TRAF4

Column: supplementary_table_7_bbaa349.xlsx-TGCT-cellcyc_genes
Caption: cycle representatives in TGCT, TNBC and CESC, respectively, with the gene names given in **Supplementary Table S7**  Click here for additional data file
Genes (68): ACYP1 ADGRB3 AHI1 ANKEF1 ANKRA2 APPBP2 ARHGAP20 ATG2B AVIL BBX BCL6 CAPS2 CARD14 CEP70 CFAP45 CHKA CLK4 CNTRL CNTROB CSAD CYP26B1 DBF4B DHX32 DOK6 DUSP1 DZIP3 EHD1 FANK1 FOXD4 GABPB2 ODAD2 PIERCE1 PRKAA1 PRKCE PRKD1 PROX1 PSD3 PURA RAB3IL1 RAPGEF6 RASSF1 RFX3 RHOBTB1 RNF103 RNF114 RSPH3 RWDD2A SESN3 SIX4 SPAG9 SRD5A2 TAF4 TBL2 TECPR2 TPPP TRIM52 TSC1 TSLP TTN UBR7 USPL1 ZBTB25 ZFPM2 ZFTRAF1 ZHX3 ZMYM2 ZNF711 ZRANB2
